Paper: PMC7355352
Gene lists read by software from the paper's tables and supplementary files (Rummagene). Names were converted to human gene symbols, whatever the organism studied; row order is not kept.

Column: 5156304.f1.docx-0-Gene
Caption: Supplement Table 1: the 30 DEGs in the lung tissue of patients with IPAH. Supplement Table 2: the 6 DEMIs in the lung tissue of patients with IPAH. Supplement Figure 1: the top 10 enriched Gene Ontology terms in biological process (A), cellular component (B), molecular function (C), and enriched Kyoto Encyclopedia of Genes and Genomes pathway (D) of the targets of DEMIs. DEMIs: differential expressed miRNAs  Click here for additional data file
Genes (29): AQP9 ASPN BPIFA1 BPIFB1 CCDC80 COL14A1 EDN1 ENPP2 ESM1 HBA2 HBB HMOX1 IL1R2 LCN2 MGAM MS4A15 OGN POSTN RGS1 RNASE2 S100A12 S100A8 S100A9 SAA1 SFRP2 SOSTDC1 SPP1 VCAM1 WIF1

Column: BMRI2020-5156304.nxml--Gene; BMRI2020-5156304.nxml--Unnamed_1
Caption: of DEMIs, 16 were intersected with DEGs (HBB, COL14A1, WIF1, OGN, RGS1, ASPN, ESM1, SFRP**2**)  Details of the 16 DEGs included in DEMI-DEG networkENSG00000244734ENSG00000187955ENSG00000156076ENSG00000106809ENSG00000090104ENSG00000103569ENSG00000106819ENSG00000164283ENSG00000145423ENSG00000136960ENSG00000173432ENSG00000078401ENSG00000162692ENSG00000171243ENSG00000091986ENSG00000118785
Genes (16): AQP9 ASPN CCDC80 COL14A1 EDN1 ENPP2 ESM1 HBB OGN RGS1 SAA1 SFRP2 SOSTDC1 SPP1 VCAM1 WIF1
